Paper: PMC8015070
Gene lists read by software from the paper's tables and supplementary files (Rummagene). Names were converted to human gene symbols, whatever the organism studied; row order is not kept.

Column: 13195_2021_814_MOESM3_ESM.docx-1-
Caption: Proteins selected by the MOFA model were searched for in the UniProt database [**3**]  Additional file 3: Additional Tables, including coarse-grain categories used for pathway enrichment (Table S1), relationship between selected CSF molecules and latent factors (Table S2), correlations between selected proteins and lipids with CDR-SoB and MMSE scores (Tables S3) and CSF proteins presenting an association with cognitive impairment (Table S4)
Genes (22): HELZ, SIAE, NXPH4, AHSG, PNOC, ITIH4, LY6H, XPNPEP1, SMS, LTBP1, PCSK1, PRDX6, MT1E, ZP2, NRN1, KNG1, NPDC1, PDGFB, S100A6, ITIH1, EPDR1, MT3

Column: 13195_2021_814_MOESM3_ESM.docx-2-PROTEIN
Genes (17): PDGFB, EPDR1, PCSK1, ITIH1, HELZ, ZP2, KNG1, LTBP1, ITIH4, SIAE, MT3, S100A6, XPNPEP1, PRDX6, NXPH4, MT1E, NPDC1
